Paper: PMC10236750
Source: Rummagene, which extracts columns of genes from supplementary tables. Genes are given as human symbols even where the study used another organism, and not in the table's order.

Column: 12891_2023_Article_6528.pdf-3-Gene; 12891_2023_Article_6528.nxml--Gene
Caption: There were 38 SNPs in total after IVs with linkage disequilibrium were excluded. Table **2**  Characteristics of the SNPS Associated with DM2 and their Association with OPPJAZF1WFS1MTNR1BHHEXNMU/HNF1BZFP36L2COBLL1SLC30A8PPARGRP11-795H16.3NEU2TSPAN8MAP2K7RP11-394G3.2GPSM1APOEKCNJ11CTRB2HNF1AORAI2AOC1IGF2BP2EIF5A2CDKN2B-AS1ARAP1ADCY5ZZEF1CDKAL1ACSL1PAMTCF7L2RP11-470M1.2KLHL22CAMK2BRREB1FTO
Genes (33): ACSL1 ADCY5 AOC1 APOE ARAP1 CAMK2B CDKAL1 COBLL1 CTRB2 EIF5A2 FTO GPSM1 HHEX HNF1A HNF1B IGF2BP2 JAZF1 KCNJ11 KLHL22 MAP2K7 MTNR1B NEU2 NMU ORAI2 PAM PPARG RREB1 SLC30A8 TCF7L2 TSPAN8 WFS1 ZFP36L2 ZZEF1
